Paper: PMC11031424
Gene lists read by software from the paper's tables and supplementary files (Rummagene). Names were converted to human gene symbols, whatever the organism studied; row order is not kept.

Column: mmc1.pdf-10-Unnamed_0; mmc4.pdf-64-Unnamed_0
Genes (50): CASP1 CASP5 CASP8 CXCL10 CXCL9 EEF1G GAPDH HPRT1 IDO1 IFI27 IFI44 IFI44L IFI6 IFIH1 IFIT1 IFIT2 IFIT3 IFNA1 IFNA2 IFNB1 IFNG IL18 IL1A IL1B IL6 ISG15 JAK1 JAK2 JAK3 MX1 NFKB1 NFKB2 NFKBIA NLRP12 NLRP3 OAS1 OAZ1 REL RELA RELB RSAD2 SIGLEC1 STAT1 STAT2 STAT3 STAT4 STAT5B STAT6 TUBB USP18

Column: mmc4.pdf-17-CASP1
Genes (6): CXCL1 IFIT1 IFIT2 IFIT3 ISG15 OAS1
